Paper: PMC8988244
Source: Rummagene, which extracts columns of genes from supplementary tables. Genes are given as human symbols even where the study used another organism, and not in the table's order.

Column: fmolb-09-845013.nxml--Atom
Caption: scipy constr-trust minimizer (Conn et al., 2000), and it gives the reproducible parameters in **Table 2**  Partial charges for reparametrized histidines in the CHARMM36m force fieldND1HD1CGCE1HE1NE2HE2CD2HD2
Genes (5): MT-ND1 CD2 HDAC2 CTSG NPC2
